Gene lists read by software from the paper's tables and supplementary files (Rummagene). Names were converted to human gene symbols, whatever the organism studied; row order is not kept.

Genes (5): ACTB, CASP1, GAPDH, IL18, NLRP3
Column: 41598_2022_Article_8933.nxml--Gene
Caption: Primers were purchased from Eurofins Genomics (Ebersberg, Germany). Primer sequences are listed in Table **2**  Accession numbers and primer sequences of genes amplified by qRT-PCR. Primer sequences are taken from Loss et al.87NLRP3RevIL-1βIL-8IL-18TGFβCASP1GAPDHACTB

Paper: PMC8941097
